Paper: PMC10075956
Gene lists read by software from the paper's tables and supplementary files (Rummagene). Names were converted to human gene symbols, whatever the organism studied; row order is not kept.

Column: ccid-16-821.nxml--Core_Gene
Caption: energy when the hub target genes dock with the active compounds are shown in **Table 3**  Minimum Binding Energy in Molecular Docking of Core Genes and Active CompoundsAKT1PPARGSIRT1CASP3TP53TNF
Genes (6): AKT1 CASP3 PPARG SIRT1 TNF TP53
